Paper: PMC9410812
Gene lists read by software from the paper's tables and supplementary files (Rummagene). Names were converted to human gene symbols, whatever the organism studied; row order is not kept.

Column: JEPH2022-5162840.nxml--Code
Caption: 20, the optimization results of the improved algorithm and other algorithms are shown in **Table 5**  Comparison of optimization results between the improved algorithm and other algorithmsF1ICSOPSOIPSOF2F3F4F5F6F7F8F9F10
Genes (9): ATP5PF F10 F2 F3 F5 F7 F8 F9 PIPOX
